Paper: PMC8898963
Source: Rummagene, which extracts columns of genes from supplementary tables. Genes are given as human symbols even where the study used another organism, and not in the table's order.

Column: Table1.XLSX-S1-Table-S1_The_gene_sets_used_in_our_work_for_marking_each_immune_infiltration_cell_type
Caption: Click here for additional data file
Genes (653): DAXX, NOTCH3, PRSS23, MICB, DAB1, GEMIN6, PKD2L2, AHCYL1, CHST15, STAP1, KLRG1, ITGA2B, YBX2, NRP1, MS4A6A, KIF11, ATP6V1B2, MARCKSL1, GPX1, ADAMTS12, CEACAM8, NME8, PORCN, SELP, HSPB6, AIF1, CCR2, CYP27B1, EMP3, LILRA5, CCL3L1, MAPK7, DAPK2, DUSP14, CD53, CDC25C, CD37, IGF2, CHRM3, LRRC32, CXCR1, FOSB, ASB2, ARL1, GABARAP, ITIH2, GBP3, MS4A2, HIVEP2, MPZL1, TNIP2, CDHR1, B3GALNT1, HNMT, LILRB5, ST8SIA4, ATP5F1A, NUF2, SERTAD2, KIR2DL2, BTN3A2, ABTB1, CCL18, CRTC2, CSNK2A2, CD1D, ALDH3A2, CD84, CSF3R, FCRL3, IL4R, B3GALT2, CYTH1, PTGIR, CENPF, RGS1, KRT86, KIR2DS2, FABP5, COL5A3, ETS1, IL23A, LDB3, CYP27A1, CD19, CAPG, COX7A2L, CD207, CD3E, ZCCHC2, FBXO30, SEC14L1, PDCD6, TNFRSF10C, UBD, MMP15, IL17A, PDPN, NCR1, MMP12, HOXA1, CD6, NR4A3, CCR7, FASLG, SMCO4, DLL4, SPP1, PHLDA1, RRAGD, PTRH2, FCGR3A, ATIC, LAIR2, CDK5R1, CD69, ST3GAL6, PHRF1, ANXA5, SLC6A4, HUNK, CAMTA1, METRNL, AQP9, CNPY4, CTSS, ALDH9A1, AIM2, BST1, EGR3, CSTB, FES, SIGLEC5, GSTA4, ARHGAP15, ITGA4, RAB38, IL32, GPR25, PSAP, CA2, COL4A4, MSRB1, KIR2DL3, SLC35B3, CDK5, GZMA, ITGB4, F12, PTGES2, IVNS1ABP, CTSG, CD180, ACTR3, SH3KBP1, UPP1, CCL1, CXCR4, SIGLEC10, TRAT1, CSF1R, ADAM28, IFT80, IL5RA, FN1, DHFR, RALB, BTNL8, PROK2, CCL5, PARVG, TOGARAM2, CSF2RA, CD86, ZEB2, CBX6, HLA-E, RDX, EIF4A1, CEACAM3, GZMH, LTC4S, AMT, KIR3DL1, TREML4, CSE1L, MNDA, FZR1, LAMP3, ZAP70, C5orf15, CD52, KDM4C, KRT23, ANK1, FZD2, BIRC3, ITGAM, EIF1, CD109, CD300LB, PLAU, ATP6V1A, CD22, CDH2, DAB2, KIR2DL1, C2CD4B, IL3RA, GPR27, ABAT, TMPRSS3, CRTC3, KANK2, TRAF1, ANKRD22, CTSD, ISM2, S100A4, BCL6, LGMN, GMPR, MPL, IGFBP5, SKAP1, CLEC4A, LCK, KRT80, NFATC2IP, ATP5MG, F11R, PSAT1, HLA-DOB, CCDC88A, TNFRSF17, DPP4, DEPDC5, LMNB1, STEAP4, FCRL1, GATM, CCL23, IL17RA, MLST8, TIGIT, CD27, SIGLEC8, KLRF1, UBASH3A, SH2D6, RRP12, HIGD1A, CCL4, CD33, CARD8, TXNIP, KIR3DL2, CD209, FCRL2, PQBP1, STAC, FOSL1, FURIN, CNR1, CEBPA, TREML1, RCSD1, DCAF12, FUT5, KIR2DS4, FSTL1, SNURF, MMD, IGSF6, HELLS, CFHR3, GPR137B, KNTC1, NCAM1, HLA-DQA1, ALOX15, FCGR2A, CD79B, CSF2, CD8A, CNR2, PELO, SIGLEC7, RPL37A, MFAP3L, LRRC42, DGKH, THBD, CD47, CD40, DLEU7, FCN1, S100A12, ENC1, XPO6, INPP5F, VNN1, MAGED1, CLEC7A, FCGR1A, GLS2, BLK, SIT1, RGS16, TNFRSF1A, CLEC4C, ILDR1, ALCAM, MICA, CD4, CD151, B3GAT1, EXO1, MYL6B, CREB3L4, CCL21, CCNB1, CD2, SYNM, RPS7, C1QC, THUMPD2, EXOC6, HAVCR1, FCGR2B, UPK3A, CD36, TBX21, DBNL, L1CAM, CTBS, CLEC17A, DYNLL1, MAK, CD38, HTR2B, CDH3, AHSA1, WNT5B, CD68, P2RX5, CXCL1, RHOA, ABCB1, HAL, TCL1A, HSPA4, TYRO3, TACSTD2, TEX264, HVCN1, CXCR2, RYR1, SELL, CXCR6, CD83, CD48, ABCA1, ICAM2, SLAMF9, DUSP6, SLC7A7, NOS2, C1orf54, CHST12, FFAR2, CCL20, VNN2, RUBCN, TNFAIP2, FCRLA, STAB1, MAN1B1, GRIN1, FERMT3, CLEC9A, FUCA1, OFD1, IARS1, IL10RB, CD3D, RTKN2, IL26, ATP5F1B, IL17C, CD3G, TREM2, ADGRE3, SP100, IL17RC, RBMS3, ENTPD5, TNFRSF6B, LST1, IL2RB, TAGAP, GATA3, CD14, FPR2, PILRA, FRMD4A, CLEC1A, PRC1, CD59, OSBPL1A, DAPK1, BIRC5, FST, AMPD2, RAB1A, P2RY10, CMA1, GASK1B, CCR9, TLR8, ASGR1, MINPP1, ITGA9, IGF1, BACH2, CLEC10A, BRIP1, PDE4B, SRA1, HK3, BTN2A2, SIRPA, CAPZA1, FPR1, MC5R, LCORL, FRAT2, CREB1, GATA2, BCL11B, DDX55, HS3ST1, ALDH1A2, ACP5, EVI5, PIK3IP1, SLC25A37, ERBB3, CLTB, CD302, PDIA4, PSMC4, DAZAP2, CD300LF, C2CD4A, TIMM13, BCL2L1, PTGER2, BCL2, IRAG2, LGALS1, CPA3, DACH1, PLA2G4A, CDC5L, GPR65, GNG7, CCL26, MOCOS, HDAC9, C1GALT1C1, HDGFL2, AHCYL2, IL17RE, CRYBB1, GRB2, PNPLA6, PNOC, DNAJC12, NCF1, ADGRE1, LIPA, EMP1, PTGDR2, CPM, MDH1, IL21R, AKT3, COL23A1, SLC18A2, MS4A1, CNPY3, HS2ST1, RNF125, CCL13, GNAI1, TMED2, ABCD1, PRDX1, KIR2DS5, GPRC5C, CYRIA, TREM1, GREM2, HRH1, GNLY, GPSM3, CD70, CREB5, IDH3A, HSD11B1, ADAM8, C1orf162, IRF1, DLC1, GFPT2, OGT, HLA-DQA2, ASGR2, RAB27B, ARHGAP25, GAB3, SPCS3, CYBB, NKG7, DUSP2, APOBEC3A, FGF2, CALD1, DOC2B, GIPR, SAV1, KIRREL3, C5AR2, PLEK, BST2, SLA, CTPS1, CD200, ADRM1, IL17F, GPR18, EIF3M, RETREG1, CR2, NIBAN3, METTL21A, GPT2, MRC1, ADAMTS3, CLIC3, ESCO2, ACTG1, FOXP3, CSTA, AKR7A3, FCAR, PDCD1, CRTAM, AXL, IL12A, NRP2, MICAL3, FUT4, NAA16, CSF1, SPIB, ACADM, CETN3, KLHL21, P2RY14, LONRF3, MARCO, FGF18, DYRK2, IKZF1, FADD, KLRC1, SIGLEC9, CASP5, HSPA6, CD72, PDCD1LG2, RNASE3, LAMP2, TNFSF14, HDC, MMP25, SLC15A3, CD7, CCL3L3, CDA, PTGS2, NUCB2, CD101, NCR2, BBS12, DRC2, FCRL5, KIR2DS1, FABP1, BASP1, AKNA, RAET1E, KLHL7, MBP, PDE6C, C1QB, TSLP, CCNA1, RETNLB, IL18BP, ICAM3, ELMOD3, GPR183, ADA2, LAMC1, RAE1, TMBIM6, CSRP2, VCAM1, S100A9, CCL14, CFL1, MGAM, FCGR2C, CFP, HEY1, TRAF3IP2, ITK, ENG, INKA2, LRP1, FTL, CLEC5A, DDX17, DPYD, RNF141, CD96, NPL, RPS24, SDCBP, CTSZ, CDC7, RPS9, SELE, SAMSN1, RNASE2, CCT6B, GZMK, CLIC2, ITGAL, S100A8

Column: Table1.XLSX-S2-Unnamed_1; Table1.XLSX-S20-Unnamed_1
Caption: Click here for additional data file
Genes (5): PDCD1LG2, LGALS9, VSIR, CD274, NECTIN3

Column: Table1.XLSX-S2-Unnamed_2; Table1.XLSX-S20-Unnamed_2
Caption: Click here for additional data file
Genes (11): SLAMF1, ICOSLG, TNFSF4, TNFSF9, CD58, CD40, TNFSF15, TNFSF18, TNFSF8, TNFSF14, CD70

Column: Table1.XLSX-S2-Unnamed_3; Table1.XLSX-S20-Unnamed_3
Caption: Click here for additional data file
Genes (10): FCRL1, BANK1, BLK, RALGPS2, FCRL3, HVCN1, BACH2, BTLA, CD79B, CD79A

Column: Table1.XLSX-S2-Unnamed_4; Table1.XLSX-S20-Unnamed_4
Caption: Click here for additional data file
Genes (259): BMP8B, CCL20, IFNA10, IL9R, IL13, IFNA5, TIPE3, TGFB2, ILKAP, IL24, CCL4, CSF1, IL2RA, IL12RB2, BMP6, IL17RE, CSF2, TNFRSF11A, CXCL3, TNFRSF10D, CXCL12, IL15RA, CCL11, IL3, IL7R, IFNA13, BMP4, CCR10, CX3CR1, CXCL8, CCL3, IFNA2, IL18R1, IL11RA, TNFRSF13C, IL19, CCL24, IL1RN, TGFB1, TNFRSF4, TNFSF11, IL32, BMP8A, IFNA6, CXCL6, IL6R, TNFSF15, CCL3L3, XCL2, IL22, IL17RB, ILF2, IFNG, TGFBI, IFNA8, CCR3, CCR5, IFNGR2, TNFRSF25, IL13RA1, IFNL3, CCR6, IL1A, EPO, CCL21, IL36A, IL1RAP, CCL8, CX3CL1, IL15, IFNA17, IL10, TNFSF14, TNFRSF14, IL1B, CXCL9, IL20, TNFRSF10A, CCL23, TNFAIP2, TNFAIP8, TGFB1I1, TGFBR1, TNFRSF13B, CXCL1, CCL22, IL33, CXCL16, XCL1, IL5, TNFRSF1A, TPO, CCR2, CCR1, IL23R, IL17RA, CXCL14, IL36G, CSF3, CCL2, CCL1, IL6, CCL18, TNFSF8, BMP15, TNFRSF17, IL21, TGFBR2, BMP5, CSF1R, IL25, TNFAIP1, BMP3, CCL15, IL27, IL18BP, IL22RA1, CCL5, IFNA14, IL17RC, CCL25, IFNL1, IL2RG, IL26, TNFSF9, IL17REL, TNFRSF8, CXCR2, IL38, IFNW1, BMP2K, CXCR1, CXCL5, TGFB3, CCL7, IL36B, CCR7, TNFRSF10B, TNFSF12-TNFSF13, CCR8, TNFRSF21, IFNLR1, IL17RD, IL1RAPL2, NOCT, TNFRSF6B, CCR4, CXCL17, CCL17, TNFAIP6, CXCL10, IL31, ILDR2, IL7, CSF3R, TGFBR3, IL36RN, TNFRSF18, CSF2RA, HACL2, IL17A, TNFSF13, IFNK, IL17D, IFNB1, IFNA4, TIPE1, CXCL11, TIPE2, IL36R, IL33R, TNFSF12, EPOR, CXCL13, CXCL2, TGFA, IL17B, IL2, IL21R, IL31RA, CCL4L1, BMP2, IL27RA, CCR9, IL20RB, IL1RAPL1, IFNE, CCL16, IL17C, IL1R1, TNFRSF12A, CCL3L1, TGFBRAP1, IL4I1, BMPER, TNFSF4, TNF, IL5RA, IL4R, CCL19, IL16, TNFSF10, CCL27, IFNA1, IL12B, CSF2RB, TNFAIP3, TNFRSF19, CCL14, IL13RA2, TNFSF18, IFNGR1, BMP10, IL20RA, BMP7, IL18RAP, CXCR5, IFNA21, IL37, CCRL2, IL11, IL22RA2, IFNA7, TNFRSF10C, IL9, IFNAR2, BMP1, IFNAR1, BMPR1B, IL2RB, IL10RA, IL12A, IL10RB, BMPR1A, IL17F, BMPR2, CCL13, CCL28, IFNA16, ILK, CXCR3, IL6ST, IL12RB1, TNFSF13B, IFNL2, IL4, IL34, TNFRSF11B, CCL26, IL3RA, IL1R2, IL18, IL23A, CXCR6, ILDR1, TNFRSF1B, TNFRSF9, ILF3, CXCR4

Column: Table1.XLSX-S2-Unnamed_6; Table1.XLSX-S20-Unnamed_6
Caption: Click here for additional data file
Genes (47): TNFRSF8, ADORA2A, ICOS, PDCD1, TNFSF9, CD70, TNFRSF18, VSIR, CD44, CTLA4, VTCN1, TNFSF18, HAVCR2, KIR3DL1, CD28, CD276, CD27, CD80, TNFRSF25, IDO2, TNFSF14, CD40, CD160, CD244, LGALS9, NRP1, CD200, CD200R1, HHLA2, TNFSF4, CD40LG, TMIGD2, BTLA, BTNL2, TNFRSF14, LAIR1, PDCD1LG2, CD274, TNFRSF9, TIGIT, LAG3, TNFRSF4, CD86, IDO1, TNFSF15, CD48, ICOSLG

Column: Table1.XLSX-S2-Unnamed_9; Table1.XLSX-S20-Unnamed_9
Caption: Click here for additional data file
Genes (20): HLA-DMA, HLA-DRB5, HLA-E, HLA-F, HLA-B, HLA-DRB1, HLA-DQB2, HLA-DQB1, HLA-DQA1, HLA-DOB, HLA-DPA1, HLA-DPB1, HLA-DQA2, HLA-A, HLA-G, HLA-DRA, HFE, HLA-C, HLA-DMB, HLA-DOA

Column: Table1.XLSX-S2-Unnamed_11; Table1.XLSX-S20-Unnamed_11
Caption: Click here for additional data file
Genes (15): CCL5, PRF1, TBX21, STAT1, GZMB, IRF1, GNLY, CXCL13, IFNG, CXCL10, CXCL9, IL12B, CD19, IL12A, CD8B

Column: Table1.XLSX-S2-Unnamed_12; Table1.XLSX-S20-Unnamed_12
Caption: Click here for additional data file
Genes (9): FUCA1, HS3ST2, GPNMB, LGMN, MMP9, CLEC5A, CD68, CYBB, TM4SF19

Column: Table1.XLSX-S2-Unnamed_15; Table1.XLSX-S20-Unnamed_15
Caption: Click here for additional data file
Genes (9): KDM6B, MNDA, MEGF9, TRANK1, SELL, HSD17B11, EVI2B, PADI4, NLRP12

Column: Table1.XLSX-S2-Unnamed_17; Table1.XLSX-S20-Unnamed_17
Caption: Click here for additional data file
Genes (40): TLR2, ICAM1, CD276, PLA2G2A, PPARG, CD14, PTGES, IL33, IFIT2, MX2, LGMN, IFIT3, PLAUR, TNFRSF12A, IL1RN, ANXA1, OAS3, RETNLB, REL, CD44, CXCL10, BST2, BLNK, ISG15, OAS1, AIM2, PLA2G2D, PLAT, IFIT1, NOX1, ITGA2, MMP7, CCND1, OAS2, MX1, HMOX1, CXCL9, TIRAP, SCARB1, IFITM3

Column: Table1.XLSX-S2-Unnamed_18; Table1.XLSX-S20-Unnamed_18
Caption: Click here for additional data file
Genes (10): IRF8, PHEX, PTCRA, GZMB, CLEC4C, PLD4, CXCR3, IRF7, LILRA4, IL3RA

Column: Table1.XLSX-S2-Unnamed_19; Table1.XLSX-S20-Unnamed_19
Caption: Click here for additional data file
Genes (10): TIGIT, HAVCR2, LAG3, CD274, CD244, VSIR, CD160, BTLA, LAIR1, CTLA4

Column: Table1.XLSX-S2-Unnamed_20; Table1.XLSX-S20-Unnamed_20
Caption: Click here for additional data file
Genes (13): ICOS, SLAMF1, TNFRSF8, CD27, CD2, CD28, TNFRSF4, TNFSF14, TNFRSF25, TNFRSF18, CD226, TNFRSF9, CD40LG

Column: Table1.XLSX-S2-Unnamed_23; Table1.XLSX-S20-Unnamed_23
Caption: Click here for additional data file
Genes (8): CD38, CTLA4, IFNG, CSF2, LTA, TBX21, IL12RB2, STAT4

Column: Table1.XLSX-S2-Unnamed_24; Table1.XLSX-S20-Unnamed_24
Caption: Click here for additional data file
Genes (6): IL26, PMCH, CXCR6, SMAD2, GATA3, LAIR2

Column: Table1.XLSX-S2-Unnamed_25; Table1.XLSX-S20-Unnamed_25
Caption: Click here for additional data file
Genes (119): CCR7, EVI2B, FCRL5, PLAC8, CD28, IL7R, CD27, ICOS, CD52, NCF4, ARHGAP25, IRF4, NCKAP1L, TRAT1, XCL1, CORO1A, GIMAP4, IFFO1, CYBB, RIPOR2, MAL, F5, CFH, LAX1, PARVG, IL10RA, LAT, CD79A, IL16, GPR18, SASH3, CD40, CD86, IKZF1, CD2, ACAP1, VAMP5, LCP2, ITGA4, CD48, ARHGAP30, STK10, GLYR1, TLR1, ITM2C, KLRK1, DOK2, CD3E, CD38, LY9, SLAMF1, ARHGAP15, CCR2, SPNS1, INPP5D, TNFRSF4, SELPLG, GPR171, GPSM3, CSF2RB, NLRC3, CCL5, MFNG, GZMK, ARHGAP9, PLEK, CD247, DOCK11, CD53, PIK3CD, SELL, SIT1, GIMAP7, HCST, KLRD1, GIMAP5, PRKCQ, STAT4, PTPRCAP, IL2RB, DOCK2, PVRIG, CD3G, MZB1, CD8A, CD6, TIGIT, TCL1A, IL2RG, PAG1, LPXN, FCRL3, XCL2, MPEG1, MS4A1, CD3D, TBX21, TBC1D10C, P2RY8, SIRPG, ITK, CLEC2D, SH2D1A, HCLS1, CST7, GIMAP6, MS4A6A, PAX5, KLHL6, TARP, FYB1, TRAF3IP3, PRKCB, SLAMF6, THEMIS2, LCK, LILRB1, CFHR1, PTPRC

Column: Table1.XLSX-S2-Unnamed_26; Table1.XLSX-S20-Unnamed_26
Caption: Click here for additional data file
Genes (70): IL12RB2, TRAF3, KSR1, RNF145, SSTR3, CTLA4, THADA, LAYN, CCR8, JAK1, ERI1, IL1R1, FKBP1A, IL21R, SLC35F2, TIGIT, SOCS2, LAPTM4B, BCL2L1, NETO2, AHCYL1, NFAT5, CSF1, ENTPD1, NPTN, ICOS, TNFRSF18, CTSC, PTPRJ, TFRC, NFE2L3, CD177, HTATIP2, ACSL4, SSH1, MAGEH1, GCNT1, TMT1A, ZNF282, ADAT2, NDFIP2, CASP1, IL1R2, NAB1, LY75, TMEM184C, CSF2RB, CD274, CHST7, LIMA1, LEPROT, TMPRSS6, CHST2, HS3ST3B1, IKZF2, ADPRH, ANKRD10, RRAGB, HSDL2, GRSF1, LTA, VDR, CADM1, TNFRSF4, ACP5, ZBTB38, LAX1, CHRNA6, ETV7, BATF

Column: Table1.XLSX-S2-Unnamed_27; Table1.XLSX-S20-Unnamed_27
Caption: Click here for additional data file
Genes (10): ISG20, RSAD2, MX2, IFIT1, TNFSF10, IFIT3, IRF7, DDX4, IFIT2, MX1

Column: Table1.XLSX-S4-Table-S4_The_gene_sets_used_in_our_work_for_marking_10_oncogenic_pathways
Caption: Click here for additional data file
Genes (15): CDK6, CCNE1, E2F1, CDKN2B, CDK4, RB1, CDKN1A, CDKN2C, CDK2, E2F3, CDKN1B, CCND1, CCND3, CCND2, CDKN2A

Column: Table1.XLSX-S4-Unnamed_1
Caption: Click here for additional data file
Genes (38): TAOK1, STK4, LLGL2, MOB1A, DCHS2, TEAD3, LATS1, MOB1B, LIMD1, FAT4, HMCN1, YAP1, DCHS1, FAT1, AJUBA, FAT2, SAV1, TAOK2, CRB3, CSNK1D, WWTR1, WTIP, CRB2, HIPK2, STK3, TAOK3, CRB1, CSNK1E, LLGL1, NF2, TEAD1, SCRIB, FAT3, LATS2, TEAD4, WWC1, TEAD2, PTPN14

Column: Table1.XLSX-S4-Unnamed_2
Caption: Click here for additional data file
Genes (13): MLXIPL, MLX, MYCN, MLXIP, MNT, MXD4, MYC, MXI1, MGA, MAX, MXD3, MYCL, MXD1

Column: Table1.XLSX-S4-Unnamed_3
Caption: Click here for additional data file
Genes (70): NOTCH1, KDM5A, LFNG, MAML1, NCOR2, FHL1, MAML3, NUMB, CUL1, MFAP5, PSENEN, NCSTN, DTX3, RFNG, RBPJL, MFAP2, APH1A, DLL3, ARRDC1, ITCH, THBS2, PSEN2, SKP1, DTX2, MAML2, SAP30, RBPJ, HEY1, ADAM17, DTX4, CTBP1, SNW1, ADAM10, HES2, HEYL, EP300, NUMBL, JAG1, NOTCH4, EGFL7, PSEN1, HDAC2, JAG2, DLL4, CREBBP, DNER, CIRSR, HES5, NRARP, DLK1, CNTN6, HEY2, HES3, NCOR1, FBXW7, CTBP2, CNTN1, DTX3L, MFNG, DLL1, RBX1, DTX1, SPEN, APH1B, NOTCH3, HES4, NOTCH2, KAT2B, HES1, HDAC1

Column: Table1.XLSX-S4-Unnamed_5
Caption: Click here for additional data file
Genes (29): PIK3R3, AKT1S1, MLST8, RHEB, MAPKAP1, TSC2, RPS6KB1, PTEN, RPTOR, PIK3CB, EIF4EBP1, AKT3, STK11, PDK1, NPRL3, PPP2R1A, RICTOR, PIK3R2, MTOR, PIK3CA, AKT2, DEPDC5, INPP4B, PIK3R1, RPS6, TSC1, AKT1, NPRL2, DEPTOR

Column: Table1.XLSX-S4-Unnamed_6
Caption: Click here for additional data file
Genes (7): SMAD3, TGFBR2, ACVR2A, TGFBR1, SMAD2, SMAD4, ACVR1B

Column: Table1.XLSX-S4-Unnamed_7
Caption: Click here for additional data file
Genes (15): PEBP1, DAB2IP, PIN1, ERF, SCRIB, SPRED2, SPRED1, IRS2, KSR1, KSR2, PEA15, SHOC2, JAK2, SPRED3, PPP1CA

Column: Table1.XLSX-S4-Unnamed_8
Caption: Click here for additional data file
Genes (6): ATM, RPS6KA3, CHEK2, MDM2, MDM4, TP53

Column: Table1.XLSX-S4-Unnamed_9
Caption: Click here for additional data file
Genes (68): LEF1, FRAT1, DVL2, FZD7, LRP5, CTNNB1, WNT8A, NDP, TLE1, SFRP1, RSPO1, WNT1, TCF7L1, AMER1, WNT2, FZD9, RNF43, SFRP5, WNT16, FZD10, TLE3, WNT4, WNT6, APC, TLE2, WNT9A, WNT8B, TLE4, FZD5, LRP6, WNT9B, SFRP2, GSK3B, LZTR1, WNT10A, LGR4, DKK1, DKK2, DKK4, FRAT2, FZD6, FZD1, LGR5, AXIN2, WNT7B, CHD8, CHD4, DKK3, AXIN1, PORCN, WNT3A, WNT7A, SOST, DVL3, FZD2, TCF7L2, WNT11, TCF7, WNT5B, FZD4, WIF1, WNT10B, WNT5A, FZD3, FZD8, DVL1, SFRP4, ZNRF3

Column: Table1.XLSX-S10-Table_S10_107_stemness_phenotype-related_genes_and_186_immune_phenotype-related_genes
Caption: Click here for additional data file
Genes (107): TMEM106A, CTSZ, FCER1G, FMNL1, KCNQ1, TGFBR2, PTPN6, HK3, WAS, IL4R, DEF6, TLR5, FPR2, ARHGAP4, PARVG, CD33, MYO1F, SYK, HCK, ARHGAP9, DENND2D, FPR1, LCP1, NCF2, RIPK3, PIK3R5, C16orf54, CD300C, CSF3R, STXBP2, IL10RA, RNASE3, TYMP, MYO1G, NPC2, PLAUR, GBGT1, SERPINA1, VAV1, MAP3K8, B4GALT1, OSCAR, CACNA2D4, FERMT3, GPSM3, RNASET2, ARHGAP30, CYTH4, CLEC7A, C5AR1, SLC11A1, ARPC1B, AIF1, BCL7A, BATF, LILRB2, CD300A, S100A11, FAH, DSE, CSF2RB, ITGB2, ITGAM, SIGLEC9, LHFPL2, LILRB1, SPI1, SIRPB2, RAC2, PLB1, HCLS1, LRRC25, TRIM38, LAIR1, CMTM7, PSTPIP2, FCGR2B, SLC2A5, MAFB, ALOX5AP, SASH3, CCR5, DOK3, CCR1, CEBPB, BCL2A1, C1orf162, IFI30, CMKLR1, RNASE2, SNX20, FCGR2A, TNFRSF1B, HAMP, ADAP2, ALOX5, CLEC2B, NOD2, LILRB3, RASGRP4, FCGR3A, NCKAP1L, SH3TC1, MNDA, NCF4, RNF144B, CD14

Column: Table1.XLSX-S10-Unnamed_3
Caption: Click here for additional data file
Genes (186): FCER1G, GIMAP6, TBXAS1, CYTIP, SNX20, TLR5, FCGR3A, PTPN6, SIRPB2, ADAP2, IL16, CYBA, FERMT3, HLA-DPA1, PTPN7, MS4A4A, SLC11A1, HCLS1, ARHGAP18, PLBD1, MYO1F, RHOH, PILRA, FCGR2A, PLCG2, PYCARD, LAIR1, MS4A6A, CD33, ARPC1B, RASGRP4, PSTPIP2, ARL11, NLRC4, ITGB2, GBGT1, CTSS, CD86, TLR1, LGALS9, LCP2, CYBB, LYN, HLA-DMA, LAT2, RNF144B, BTK, RCSD1, ST14, LRRC25, LILRB1, CLEC7A, LILRB4, CD14, HAVCR2, RNASE2, RIPK3, FAH, MILR1, GIMAP4, CSF3R, NCF2, SLC7A7, SIGLEC9, LHFPL2, TFEC, KCNQ1, CCR5, FCGR1A, IL4R, VAMP8, PTPRC, ABI3, CMTM7, C1orf162, TRAF3IP3, HCK, BATF, SAMSN1, CEACAM4, NCF4, TYROBP, CSTA, SERPINA1, IL10RA, FPR1, TYMP, HLA-DOA, PIK3AP1, MNDA, IL10, SLA, GMFG, CSF2RB, TMEM106A, GPR141, CACNA2D4, PARVG, DEF6, VSIG4, SPI1, PLAUR, MAFB, CMKLR1, C16orf54, TNFAIP8, STAC3, TNFRSF1B, SASH3, CD68, RNASE6, TIPE2, CYTH4, VAV1, THEMIS2, MS4A7, MAP3K8, LY96, LY86, ITGAM, RAC2, HLA-DPB1, VNN2, HLA-DMB, TLR8, ALOX5, SLC2A5, SLAMF8, LILRB3, SCIMP, FCGR2B, OSCAR, TNFSF8, CST7, LCP1, LST1, FPR2, TLR2, CD300C, CD84, NPC2, TRIM38, RNASE3, FBP1, CD37, DAPP1, CORO1A, STX11, DSE, LILRB2, AOAH, GPR65, PLB1, TGFBR2, DENND2D, SH3TC1, NCKAP1L, HLA-DRB1, DOCK2, FMNL1, PIK3R5, CCR1, WAS, C1QA, CD53, CTSZ, GNGT2, CCRL2, C3AR1, AIF1, NFAM1, ARHGAP30, STXBP2, C5AR1, C1QC, PLEK, HLA-DRA, GPSM3, CD4, SRGN, CD300A, CD300LF, IFI30, SIGLEC7, SYK, ARHGAP9

Column: Table1.XLSX-S20-Unnamed_30
Caption: Click here for additional data file
Genes (32): TMEM204, ACTN1, FHIT, EEF1B2, LDLRAP1, ABLIM1, TRABD2A, SVIL, C1orf162, NOSIP, MYC, MAL, GPR183, SERINC5, RPS5, GIMAP8, IL7R, GIMAP5, NELL2, TESPA1, CCR7, SLC40A1, TSHZ2, LRRN3, PRKCA, TCF7, SATB1, CD55, TXK, EIF3L, FAM117B, RSL1D1

Column: Table1.XLSX-S20-Unnamed_31
Caption: Click here for additional data file
Genes (26): CD3G, CD3E, CD3D, PIK3IP1, GZMA, AHSA1, ZAP70, PTRH2, CCT6B, GZMH, CETN3, ADRM1, TIMM13, IL2RB, CSE1L, GEMIN6, GNLY, CD69, C1GALT1C1, CD8A, NKG7, GZMK, GPT2, MPZL1, CD37, LCK

Column: Table1.XLSX-S20-Unnamed_32
Caption: Click here for additional data file
Genes (21): ADAM12, ADCY9, F13A1, GM2A, GUSB, RARA, TOX4, UBA52, IL1RN, NOL11, FGF7, SIGLEC1, ULBP1, FCGR3B, GLUD1, RNF128, FKBP4, ACTN4, FCER1G, NTRK1, TNFRSF11A

Column: Table1.XLSX-S20-Unnamed_33
Caption: Click here for additional data file
Genes (25): ACAP1, HLA-DPA1, HAPLN3, HLA-DPB1, FLT3LG, CCR5, GZMM, CFLAR, SIK1, IFI16, TRIB2, SETD7, CD55, DAPP1, APOL3, C3AR1, ATP10D, ARHGAP10, CD160, FCRL6, NFKBIA, HLA-DMB, LIME1, LTK, CMKLR1

Column: Table1.XLSX-S20-Unnamed_34
Caption: Click here for additional data file
Genes (5): GZMK, PIK3R1, EML4, DUSP6, PDCD4

Column: Table1.XLSX-S20-Unnamed_35
Caption: Click here for additional data file
Genes (95): CA6, C1orf162, CD248, TNFSF8, NDFIP1, NOP53, TRABD2A, CD55, ABLIM1, UBQLN2, ITFG2, SCML4, MAML2, SH3YL1, PSIP1, PIK3IP1, SINHCAF, ZNF101, NELL2, OXNAD1, NPM1, NOG, NT5E, APBA2, LDHB, COQ8A, TMEM204, SGSM3, ACTN1, ATM, ARHGEF18, RASGRP2, ARHGAP45, CAMK4, FOXP1, BACH2, GPR183, CCR7, TXK, TRAP1, THAP7, THEM4, EPHX2, TMEM123, RPS8, TRMT1, GIMAP2, FKBP5, EIF3E, AIF1, PASK, BEX4, SPINT2, APEX1, EXOSC8, SERINC5, SPTBN1, LEF1, DGKA, NPAT, PLEKHB1, SNED1, LRRC75A, CEP68, SELL, ARMH1, FAM117B, RIC3, EIF3L, MYC, MAL, VIPR1, SMAP2, RACK1, SNURF, GPR155, MLXIP, GCSAM, EEF2, LRRN3, IGF1R, STMN3, WDR43, LDLRAP1, TOMM7, R3HDM4, PDK1, LMO7, NOSIP, EEIG1, TMEM63A, RCAN3, TPCN1, PDE3B, TCF7

Column: Table1.XLSX-S20-Unnamed_36
Caption: Click here for additional data file
Genes (34): TIMM8A, SLC7A6, HNRNPH1, POLR2J2, CDC14A, FOXP1, DOCK9, PCNX1, NEFL, CASP8, INPP4B, PHC3, KLF12, PCM1, ST3GAL1, ATF7IP, ATM, REPS1, MAP3K1, PSPC1, FYB1, IFT38, KMT2A, NMT2, STX16, TRAF3IP3, USP9Y, TXK, CYLD, CEP68, SNRPN, CREBZF, AQP3, NFATC3

Column: Table1.XLSX-S20-Unnamed_37
Caption: Click here for additional data file
Genes (11): NFATC4, EWSR1, FLI1, MEFV, GDPD5, TBCD, LTK, TBC1D5, DDX17, AKT3, EZR

Column: Table1.XLSX-S20-Unnamed_38
Caption: Click here for additional data file
Genes (30): KRT80, ACP5, CD36, KLHL7, MFAP3L, MAPK7, BTN3A2, RPS7, AQP9, KLRF1, FABP5, RPS24, LMNB1, CCL18, MPL, CDK5, LGALS1, FADD, LCORL, CARD8, MINPP1, DBNL, CD209, C1orf54, LAMC1, CD33, IL10RB, CCL13, RPS9, FABP1

Column: Table1.XLSX-S20-Unnamed_39
Caption: Click here for additional data file
Genes (27): ADAMTS12, CAMTA1, C2CD4B, ANK1, SH2D6, CA2, B3GALT2, IL23A, ABCB1, IL17RE, IL17A, IL17RA, CEACAM3, IL17C, ILDR1, C2CD4A, TNIP2, IFT80, DRC2, IL17F, LONRF3, ABCA1, PTGDR2, IL17RC, ANKRD22, CD40, CCR9

Column: Table1.XLSX-S20-Unnamed_40
Caption: Click here for additional data file
Genes (23): AKNA, BACH2, CD180, CD27, ARHGAP25, PNOC, SPIB, CD38, TCL1A, CR2, MICAL3, CLEC9A, GNG7, CD19, CD79B, ADAM28, TNFRSF17, CLEC17A, FCRL2, MS4A1, BLK, CCL21, HLA-DOB

Column: Table1.XLSX-S20-Unnamed_41
Caption: Click here for additional data file
Genes (18): HDAC9, FCRL3, TAGAP, SP100, RUBCN, ZCCHC2, CD22, FCRL5, NCF1, TXNIP, STAP1, CYBB, P2RY10, HLA-DQA1, FCRL1, HVCN1, FCRLA, NIBAN3

Column: Table1.XLSX-S20-Unnamed_42
Caption: Click here for additional data file
Genes (14): SORL1, AICDA, TLR9, FCRL4, STAT5A, ENPP1, STAT5B, CLCN5, CCNA2, RUNX2, MYC, CDKN3, FCER1A, SOX5

Column: Table1.XLSX-S20-Unnamed_43
Caption: Click here for additional data file
Genes (16): IRAG2, RRP12, DEPDC5, GPR183, DACH1, ADGRE3, GPR65, ST3GAL6, P2RY14, NR4A3, GIPR, PKD2L2, FOSB, DAPK2, PDE6C, IL5RA

Column: Table1.XLSX-S20-Unnamed_44
Caption: Click here for additional data file
Genes (20): CD2, PSAP, FERMT3, S100A8, S100A9, FCGR2B, CCR2, CD14, PARVG, IL18BP, PTGES2, PTGER2, GPSM3, CXCR4, FCGR2A, ITGAM, IL4R, FCGR3A, ITGAL, CD86

Column: Table1.XLSX-S20-Unnamed_45
Caption: Click here for additional data file
Genes (11): SLC37A2, CD300C, CPVL, MS4A6A, NAGA, EREG, EGR2, CLEC6A, ADA2, CD300E, CD33

Column: Table1.XLSX-S20-Unnamed_46
Caption: Click here for additional data file
Genes (9): MADD, XCL1, TRAPPC9, PLA2G6, FOXJ1, LPCAT4, DUSP4, RRAD, MPPED1

Column: Table1.XLSX-S20-Unnamed_47
Caption: Click here for additional data file
Genes (14): TTC38, SPON2, KIR3DS1, KIR3DL1, KIR2DS5, S1PR5, GZMB, KIR3DL3, GTF3C1, KIR3DL2, KIR2DS1, KIR2DL3, IL21R, PMEPA1

Column: Table1.XLSX-S20-Unnamed_48
Caption: Click here for additional data file
Genes (44): NFATC2IP, PDPN, ICAM2, VCAM1, KDM4C, KIRREL3, IL32, KIR3DL2, ADGRE1, HSPB6, CREB1, CLEC1A, CCDC88A, THBD, TSLP, CNPY4, SPP1, LAMP2, ITIH2, LILRB5, KIR2DL3, KIR3DL1, CNPY3, CRTC2, TREM2, SDCBP, CRTC3, KIR2DL1, YBX2, SLC7A7, FUT4, CD109, KIR2DS4, HSPA4, BTN2A2, MICB, UBASH3A, ISM2, FOSL1, NCR1, KLRC1, CSF2, KLRG1, CD101

Column: Table1.XLSX-S20-Unnamed_49
Caption: Click here for additional data file
Genes (8): RCAN3, GCNT4, ANKRD55, DGKA, FOXP3, TRAT1, IL2RA, TBC1D4

Column: Table1.XLSX-S20-Unnamed_50
Caption: Click here for additional data file
Genes (25): ETS1, NUF2, BRIP1, CCL4, ITK, AIM2, TRAT1, SAMSN1, BIRC3, PSAT1, RTKN2, DUSP2, CCL20, PRC1, SELL, CCR7, CCL5, ESCO2, KNTC1, RGS1, IARS1, EXOC6, EXO1, KIF11, CCNB1

Column: Table1.XLSX-S20-Unnamed_51
Caption: Click here for additional data file
Genes (27): PKM, SIRPG, VIM, PGGHG, KLF5, IFITM2, NDUFB9, CYLD, COL4A1, AHNAK, SFXN3, ELMO2, BMI1, ITGB2, ITGB1, TRADD, BZW2, SMAD4, AQP3, STX4, XRCC6, CD63, GLIPR1, GSS, FYN, LSP1, ABHD3

Column: Table1.XLSX-S20-Unnamed_52
Caption: Click here for additional data file
Genes (89): FCRL6, MYO1F, GNLY, SPN, RAB29, HOPX, PAFAH2, NPRL2, C12orf75, CHST12, PRF1, CTSW, SYNE1, CD244, MBP, RAP2B, ARL4C, GZMA, PTGDS, TGFBR3, TTC38, GK5, SAMD3, VCL, ADGRG5, S1PR5, KLRG1, SYNE2, RAP1B, PROK2, ARL5A, LYAR, ZNF683, PLEK, FGFBP2, OSBPL5, PZP, ADRB2, PTPN4, LLGL2, AKR1C3, CCL4, ABI3, A2M, LITAF, TTC16, TARP, SH3BP5, SUN2, ZEB2, AHNAK, AGPAT4, GZMB, APMAP, TM4SF19, PATL2, SLAMF7, TMEM181, LPCAT1, PLEKHG3, DSTN, PTCH1, GLUL, RUNX3, CST7, POFUT4, GSTP1, NKG7, PXN, CCL5, GZMH, CX3CR1, MYBL1, CEP78, ADGRG1, C1orf21, PLEKHA1, LILRB1, ABCA2, LGR6, FCGR3A, SLC2A1, RASSF1, FGR, EFHD2, SPON2, CD300A, GZMM, PRSS23

Column: Table1.XLSX-S20-Unnamed_53
Caption: Click here for additional data file
Genes (27): IL34, REPS1, CD300E, USP9Y, EZH2, GDE1, PTGS1, SCG2, CASQ1, TIPIN, SIGLEC14, TAL1, UQCRB, TPK1, ZCRB1, PDGFRL, NCOA4, CASP3, DARS1, WIPF1, ATM, TFEC, CAVIN2, NEFL, EXOSC9, DOCK9, SIGLEC6

Column: Table1.XLSX-S20-Unnamed_54
Caption: Click here for additional data file
Genes (10): CD69, IFNGR1, GZMK, PVRIG, CAPG, PARP8, DUSP1, DPP4, SLC4A10, ABCB1
